Paper: PMC11649694
Source: Rummagene, which extracts columns of genes from supplementary tables. Genes are given as human symbols even where the study used another organism, and not in the table's order.

Column: 44318_2024_306_MOESM1_ESM.pdf-1-CD74
Genes (13): CIITA HLA-DMA HLA-DMB HLA-DOB HLA-DPA1 HLA-DPB1 HLA-DQA1 HLA-DQA2 HLA-DQB1 HLA-DQB2 HLA-DRA HLA-DRB1 HLA-DRB5

Column: 44318_2024_306_MOESM14_ESM.pdf-3-Unnamed_9
Genes (6): CD74 HLA-DMB HLA-DPA1 HLA-DRA HLA-DRB1 HLA-DRB4
